Paper: PMC9381743
Source: Rummagene, which extracts columns of genes from supplementary tables. Genes are given as human symbols even where the study used another organism, and not in the table's order.

Column: 41419_2022_5146_MOESM6_ESM.xlsx-Epi_Gene_Sets-Unnamed_2
Caption: two TNBC cell lines but not significantly depleted in the control HMLE cells (Fig. **3**)  Supplementary Table 3
Genes (89): BRPF1 KDM1A CBX3 SSRP1 AGO2 KDM8 AEBP2 BPTF PRMT1 SUPT3H ELP1 DDB1 KAT8 RSF1 SUZ12 ASH2L HDAC1 UBE2D1 USP15 EXOSC1 BAZ1B BCOR PRMT5 EHMT2 RNF8 CENPA GATAD1 CHAF1A CHD3 KMT2B APOBEC1 USP12 MIS12 APEX1 BIRC5 ATXN7L3 RNF20 BABAM1 MRE11 SS18L1 NIPBL NCOR2 RP9 BRCA1 SPEN CBX2 CECR2 RRP8 LAS1L RAG1 DNMT3A NPM1 ARID4A PER2 CSNK2A1 CTBP1 ACTL6B TOP3A KAT2A ACTB BANP CHRAC1 TBP CDAN1 HELLS DNMT1 VDR BAZ1A ANP32E E2F6 LRWD1 GSE1 PPP4C NCOR1 ASXL1 CDK9 CHD5 KDM1B PHF2 EPC1 HCFC1 UBR5 MEAF6 TASOR RCOR1 BAZ2A MYSM1 RBBP7 ACTL6A

Column: 41419_2022_5146_MOESM6_ESM.xlsx-Epi_Gene_Sets-Unnamed_3
Caption: two TNBC cell lines but not significantly depleted in the control HMLE cells (Fig. **3**)  Supplementary Table 3
Genes (53): KDM5A GLYR1 ZMYND8 DNMT3B PPHLN1 ARID5B BCORL1 BRPF3 DNMT3A DSN1 MED1 SIN3A FBRS CDK9 MAU2 DNMT3L SNW1 RNF40 GFI1 APBB1 CCNT1 HAT1 PELP1 RAG2 CDT1 KAT8 SET PRMT5 NCOR2 CDCA8 ASF1B CENPB KAT2B JARID2 ING4 USP7 NUCLEOLIN PPP4R2 WDR20 CBX4 SMAD1 TAF1 CHD7 ACTL6B GATAD2B UBE2N KDM1A SIAH1 RMI1 RAD50 RCCD1 HDAC1 EED

Column: 41419_2022_5146_MOESM6_ESM.xlsx-Epi_Gene_Sets-Unnamed_5
Caption: two TNBC cell lines but not significantly depleted in the control HMLE cells (Fig. **3**)  Supplementary Table 3
Genes (45): KDM4A KIF11 TONSL ZBTB16 BPTF MSL2 AURKB ORC2 NSL1 CENPT TEX10 TAF10 ZNF592 TBL1X RNF20 SMC1A INO80 RBX1 KMT2B UBA7 RBBP5 CBX7 BLM JADE1 HDAC2 HMGB2 ARID1B PCGF3 SRSF2 SWAP70 PPP4R3B NCOA2 SUMO1 ARID1A AJUBA PIAS1 PCGF1 DHX9 MORC2 SIN3B MTF2 GLYR1 SMAD3 EZH2 MGA

Column: 41419_2022_5146_MOESM6_ESM.xlsx-Epi_Gene_Sets-Unnamed_16
Caption: two TNBC cell lines but not significantly depleted in the control HMLE cells (Fig. **3**)  Supplementary Table 3
Genes (9): RLIM SMARCD3 DHX9 SCMH1 DNTTIP1 ZNF274 KMT2C CHD3 TRIM28

Column: 41419_2022_5146_MOESM6_ESM.xlsx-Epi_Gene_Sets-Unnamed_17
Caption: two TNBC cell lines but not significantly depleted in the control HMLE cells (Fig. **3**)  Supplementary Table 3
Genes (7): SCML2 DNMT3A ZNF541 NCBP1 CHD4 SAP30L SUV39H1

Column: 41419_2022_5146_MOESM4_ESM.xlsx-EPIKOL_content-Gene
Caption: epigenetic modifiers in the EpiFactors database were targeted by sgRNAs [44]. In addition to 7**1**  Supplementary Table 1
Genes (777): NFYB PRDM14 CDC16 CBX1 USP12 KDM4C GADD45B RNF40 RCC1 KAT6A NCOR1 TNP1 HDAC10 SMARCA4 PHF21A BAZ1A DDB2 EP400 HRK HR CDY1B KDM5C TP53 RYBP KDM1B MTA1 NSL1 FOXP1 HINFP PRDM4 HMG20A ELP2 UBR5 NOC2L MYC PADI2 AR CHD2 PRKAA2 SET UBE2B FOXP3 HDAC6 NPAS2 DR1 WDR82 USP3 ZNF541 DAPK3 HDAC11 HSPA1A RAG2 BANP ZMYM2 PELP1 PCNA MASTL BAZ1B DBR1 SAP25 HMGN2 HUWE1 ERCC6 ZNF516 SMARCD1 USP36 SETD7 PBK HDAC4 DDX21 SETD6 ATF2 LEO1 STK4 EXOSC8 CDK2 PSIP1 KMT5B KDM8 ING3 DDB1 MEAF6 SP100 NR3C1 RPL9 POLR2C DNTTIP2 DEK CDK7 EIF2S1 SMARCB1 SUPT16H MYBBP1A CUL4B APOBEC3C UTY BAHD1 APOBEC3G RPS6KA4 GFI1 SETD1B PHF19 CUL5 TAF1L TRMT112 CTCF PHF14 HDAC9 CHD4 NCOA1 FOXC2 KDM6A RPS13 ZNF532 EYA2 PHC2 SFRP1 MAX CIRSR NAP1L2 CTBP2 SRSF3 ABCB1 SCML2 CUL3 PRKAB1 TDRD7 KANSL2 ZBTB38 PRKAB2 WDR5 SAP130 KDM4B BRD1 NPM1 DPF1 USP21 HDAC5 MRGBP NIPBL NPM2 PRKCA NCOA3 AURKB ADNP PRDM16 RIOX1 ANP32E ATAD2 DDX50 CTCFL TOP2B INO80 MCRS1 BAZ2B TNP2 CASP8 CDC6 USP44 RPL8 PCGF6 ZBTB33 ACTR5 USP7 PHIP LAS1L ZMYND8 PRKAG2 EPC1 CTR9 PKN1 PRKCD TRIM33 HDAC3 BRDT VDR CHEK1 MPHOSPH8 SCML4 PAGR1 MORF4L1 HELLS ATR TBL1XR1 SUV39H2 FBL USP16 TOP2A SENP3 KMT2B DMAP1 ZNF687 TLK2 HIF1AN RBBP4 PRRX1 KAT6B BPTF EP300 EPC2 SMARCAL1 ELP4 TWIST2 NFYC SFMBT2 CLNS1A GADD45G MEN1 BRMS1L ACTB RBBP5 TEX10 CBX8 PCGF2 KDM3A KMT2D WDR77 NSD3 PRDM2 TP53BP1 ATRX NCOR2 SIRT2 UHRF2 MGMT CDK1 CDY2B RAD54B CHD3 ZMYM3 CUL2 TET1 DAXX CARM1 TAF3 PADI1 CHD5 USP22 RCOR1 SIN3A SAP30 TDRD3 GADD45A TAF6L TADA1 CBX5 EXOSC4 RAD51 RPLP0 TADA3 USP11 YEATS4 AIRE PRMT1 CBX4 FOXO1 PARP2 RPS6KA3 RNF20 UBE2E1 APOBEC1 ABRAXAS1 RARA ZFP57 NUCLEOLIN PHF2 TRIM28 EHMT2 EXOSC3 POGZ CHD1L PRMT5 PCGF3 ZRANB3 UIMC1 SMYD1 SCMH1 AURKA EZH2 SATB2 KMT2A DNAJC2 GFI1B TAF9B IKZF1 BABAM2 YY1 PHF20 PAK2 HASPIN MSL3 MBIP FBRSL1 ACTR6 NFRKB AICDA SS18L1 RPL32 RIOX2 MYSM1 ASH1L FOXP2 SUPT6H ABRAXAS2 BRCA2 MST1 TET3 TRIM16 BRD9 CDYL IMP3 HLCS PRDM11 ZZZ3 ATM TADA2B PHF20L1 MBD2 HCFC2 MAPKAPK3 GSE1 CBX6 CHRAC1 TAF8 TAF9 ESR1 NEK6 SRSF1 MDC1 SATB1 PRDM5 ARID1B ATAD2B ZNF217 ATXN7L3 TLE1 HJURP SPOP TFPT RPS11 RNF2 LBR PPP4R3A MLLT6 HSPA1B MAP3K7 RNF168 RPL11 EIF4A3 ABCC1 PRDM8 SUV39H1 RRP8 RPS18 PRMT8 GLYR1 HMGB1 CSNK2A1 TAF10 PHF13 KDM5D HMGN1 ING2 RB1 ZEB2 BUB1 KAT7 ACTR8 PRKAG3 INO80D DNMT3B BAP1 TAF4 UBR2 TRIM27 ZBTB7C TAF2 SMARCE1 SETD5 PPP4R3B USP46 PHF1 TWIST1 SMARCA1 CTBP1 PHF10 JDP2 TET2 EYA1 YAF2 CHD1 NSD2 CUL1 KDM6B UBL5 BRD7 HCFC1 ZMYND11 KDM4A OGA FOXP4 AEBP2 SMARCAD1 YWHAE PARP3 ENY2 NAT10 PDP1 BAZ2A PPP4R2 RAD54L2 SMARCA5 KDM5A KDM4E HAT1 EZH1 POLR2D HP1BP3 RPL38 USP49 BRWD3 KMT2E TTK CHUK UBE2N UBN1 DND1 DNMT3L ZCWPW1 SENP1 RAG1 PRDM7 YWHAB WSB2 SMARCC2 NAP1L1 GTF2I TADA2A RPL36 SHOX2 NCOA2 GTF3C4 CECR2 CBX7 HDAC2 TAF5 EXOSC1 SF3B3 ATN1 PRKCB EXOSC7 INO80C TDRKH RAI1 SLF1 TLE2 MTF2 PRMT6 UBE2T SP1 ABCG2 DKK1 BABAM1 CXXC1 BMI1 MBD4 ZGPAT JADE1 RING1 ELP1 HDAC8 EID2 NSD1 CDY2A PRDM12 DPPA3 HDGF BID PRR14 HMG20B GATAD2A WNT5A NEK9 JADE2 SMARCD2 PRKDC UBR7 APOBEC3D PGR MTA3 INO80E BRD3 PPM1G EXOSC6 RPS6KA5 OGT KMT5A NBN PRMT7 SKP1 ZHX1 KDM7A FBRS RSF1 ZNF592 DPF3 SFPQ CDYL2 CBX2 RBBP7 REST KAT8 SNRPF CDY1 ERBB4 SUZ12 UCHL5 KAT2B RCOR3 ASXL1 SMYD4 PRPF31 ARID4A SETD3 RAD54L APOBEC2 SPEN PRKAA1 MGA DZIP3 SAP30L PBRM1 MLLT1 BRMS1 WNT3A MBD3 APBB1 SFMBT1 TLK1 DPF2 TFDP1 APEX1 CDC73 MECP2 BUD31 TDG APOBEC3A CIT ELP3 ZNHIT1 PARG KDM3B BRWD1 ARRB1 CBX3 EYA4 ANP32B GATAD2B ING1 CHAF1B A1CF PIWIL4 CHD8 SMARCD3 CUL4A ACTL6A SETD2 ACTR3B TLE4 RPL7 CDK5 PADI3 CLOCK BMAL1 ASF1B TAF7 PRMT2 EMSY UBE2A NAP1L4 SETDB1 EYA3 DOT1L YWHAZ SUDS3 BRD8 AURKC SSRP1 SETMAR SIRT1 SP140 L3MBTL3 CDK9 ASXL3 DTX3L ASH2L SAP18 CHD9 POLE3 APOBEC3B PPP4C INO80B ATXN7 CHAF1A RAN TXNL4A HMGN4 SNAI1 KDM5B L3MBTL2 SGF29 TAF12 UBE2D3 LRWD1 BRPF1 RPS15A CDK17 LRP1 EID2B KAT5 APOBEC3H BACC1 EHMT1 UBE2H HLTF PPP2CA BRPF3 CRB2 PAXIP1 NCOA6 HMGN3 ARID4B PCGF1 ELP5 BCOR UHRF1 ING4 MORF4L2 GATAD1 RUVBL2 EED SS18L2 NAA60 SNAI2 MTA2 SYNCRIP HIRIP3 ARID2 RMI1 IKZF3 JMJD1C PCGF5 KANSL1 SIN3B L3MBTL1 RPL18 HSPA5 JARID2 BRCA1 ACTL6B PHF12 ELP6 MBD6 PAF1 PHF8 KMT5C PRDM6 ZBTB16 JAK2 HDAC7 CCT2 KMT2C SMARCC1 ALKBH1 L3MBTL4 TRRAP KPNB1 PPARGC1A NASP KDM2A MAZ SMYD2 SRCAP KDM4D USP15 DNAJC1 TAF6 SF3B1 TSSK6 TAF1 BARD1 PRDM1 KDM1A MSL1 CREBBP UBE2D1 HIRA JMJD6 HDAC1 SMYD3 SUPT3H KEAP1 BRCC3 CENPC SAFB PKM MBTD1 BRD4 KAT2A E2F6 VRK1 APOBEC3F ATF7IP TRIM24 EXOSC2 MOV10 MBD5 ZNF711 SIRT6 JADE3 MYO1C RPL12 PRDM13 BCORL1 WAC MSL2 RNF8 FOXA1 IARS1 SETDB2 SHPRH RLIM MLLT10 DNMT1 PRDM9 YEATS2 VPS72 CHD7 SMARCA2 ANP32A SIRT7 EXOSC5 TYW5 TONSL PHC3 USP17L2 RBX1 MSH6 PRPF19 DPY30 KANSL3 VCP ING5 ZEB1 SUPT7L ASF1A EID1 CHD6 ASXL2 SETD1A PRMT9 EXOSC9 PRKAG1 CHTOP PHC1 TAF5L PARP1 RUVBL1 MBD1 ARID1A KDM2B NELFB HMGN5 CDK3 PADI4 DNMT3A BRD2
